Paper: PMC8026591
Gene lists read by software from the paper's tables and supplementary files (Rummagene). Names were converted to human gene symbols, whatever the organism studied; row order is not kept.

Column: 41420_2021_451_MOESM2_ESM.xlsx-Sheet1-Markers
Caption: Table S2
Genes (28): CD4, PDCD1, BACH2, DDX4, CD8A, IL12RB2, B2M, PRF1, CXCL10, BTLA, CD83, CCL17, CLEC4C, VSIR, IFNG, KLRC1, PMCH, GPR146, CD1A, IDO1, CD2, CCL16, EVI2B, ITM2C, HLA-E, CCL5, CD40, CMA1

Column: 41420_2021_451_MOESM2_ESM.xlsx-Sheet1-Unnamed_2
Caption: Table S2
Genes (26): GZMA, TBX21, TPO, PLAT, IFIT1, LAIR2, HSD17B11, BANK1, TMPRSS6, KLRF1, SELP, MS4A2, CD1E, CD226, LAG3, CD58, CCL22, CD274, CXCL13, CD38, VSIR, CXCR3, HLA-A, CD19, LAMP3, CD68

Column: 41420_2021_451_MOESM2_ESM.xlsx-Sheet1-Unnamed_3
Caption: Table S2
Genes (23): LGALS9, CCL1, KDM6B, IFIT2, TAP1, CXCR5, GZMB, TPSAB1, CCND1, AHR, CD209, TGFBR2, SMAD2, CD27, BLK, HLA-C, CTLA4, CD160, CD8B, CLEC5A, CD70, THEMIS2, CTSC

Column: 41420_2021_451_MOESM2_ESM.xlsx-Sheet1-Unnamed_4
Caption: Table S2
Genes (18): IL3RA, CCL13, IFIT3, STAT4, CD244, MEGF9, GLYR1, LGMN, TNFRSF9, BTLA, PDCD1LG2, ICOSLG, LAPTM4B, CXCL2, CYBB, CXCR6, CXCL10, CD28

Column: 41420_2021_451_MOESM2_ESM.xlsx-Sheet1-Unnamed_5
Caption: Table S2
Genes (16): HLA-DQB1, PLAUR, FUCA1, TFRC, CCL14, CXCL13, NECTIN3, GATA3, CD38, CD40LG, IRF7, ICOS, CD79A, CD274, MNDA, SLAMF1

Column: 41420_2021_451_MOESM2_ESM.xlsx-Sheet1-Unnamed_6
Caption: Table S2
Genes (17): ISG20, IL26, CTLA4, RNF145, CXCL9, TGFBR3, AIM2, IRF8, HLA-DQB2, F5, ICOS, CD79B, NLRP12, IL12RB2, GPNMB, TNFSF14, CD80

Column: 41420_2021_451_MOESM2_ESM.xlsx-Sheet1-Unnamed_7
Caption: Table S2
Genes (16): TNFSF15, LILRA4, HAVCR2, TIGIT, MX1, HS3ST2, SLAMF1, PDCD1LG2, GNLY, PADI4, FCRL1, LTA, MMP7, NETO2, HLA-DQA2, IL11RA

Column: 41420_2021_451_MOESM2_ESM.xlsx-Sheet1-Unnamed_8
Caption: Table S2
Genes (16): TIGIT, PHEX, ADAT2, TNFSF18, LGMN, KLRD1, MX2, SELL, FCRL3, CSF2, LAG3, CCL11, HLA-DQA1, ICAM1, TNFRSF18, GZMB

Column: 41420_2021_451_MOESM2_ESM.xlsx-Sheet1-Unnamed_9
Caption: Table S2
Genes (15): TRANK1, IRF4, IL4I1, IFNG, HLA-A, PLD4, TNFRSF25, MMP9, HVCN1, CD70, TNFSF4, CHST2, MX2, RSAD2, LAIR1

Column: 41420_2021_451_MOESM2_ESM.xlsx-Sheet1-Unnamed_10
Caption: Table S2
Genes (14): IL12A, TNFSF9, TIGIT, PTCRA, PRKCQ, CTLA4, TM4SF19, TNFRSF4, TNFSF10, TNFSF8, IL33, HLA-DMA, RALGPS2, CXCL9

Column: 41420_2021_451_MOESM2_ESM.xlsx-Sheet1-Unnamed_11
Caption: Table S2
Genes (9): TNFRSF8, FCRL5, ICOSLG, NFE2L3, CXCL12, ANXA1, TNFSF9, HLA-DOB, IL12B

Column: 41420_2021_451_MOESM2_ESM.xlsx-Sheet1-Unnamed_12
Caption: Table S2
Genes (8): KIR3DL1, CXCL10, LIMA1, IRF1, HLA-DRB1, TNFRSF9, SIRPG, TLR2

Column: 41420_2021_451_MOESM2_ESM.xlsx-Sheet1-Unnamed_13
Caption: Table S2
Genes (8): TNFSF14, HFE, BMPER, IL1R2, PRF1, LPXN, PLA2G2D, CD86

Column: 41420_2021_451_MOESM2_ESM.xlsx-Sheet1-Unnamed_14
Caption: Table S2
Genes (7): STAT1, ITGA2, HLA-B, BMP8A, ICOS, PDCD1, IL2RG

Column: 41420_2021_451_MOESM2_ESM.xlsx-Sheet1-Unnamed_15
Caption: Table S2
Genes (7): LAIR1, CCL5, MX1, CXCL11, HLA-DRB5, HSDL2, TBX21

Column: 41420_2021_451_MOESM2_ESM.xlsx-Sheet1-Unnamed_16
Caption: Table S2
Genes (6): HTATIP2, LCK, IL21R, HMOX1, HLA-DOA, TNFRSF8

Column: 41420_2021_451_MOESM2_ESM.xlsx-Sheet1-Unnamed_17
Caption: Table S2
Genes (6): IL17B, TRAF3IP3, CD276, HLA-DPB1, TNFSF15, FKBP1A

Column: 41420_2021_451_MOESM2_ESM.xlsx-Sheet1-Unnamed_18
Caption: Table S2
Genes (6): CD86, TNFRSF9, HLA-DRA, TIGIT, TNFRSF14, TIRAP

Column: 41420_2021_451_MOESM2_ESM.xlsx-Sheet1-Unnamed_19
Caption: Table S2
Genes (5): ILF2, IDO2, IL33, CCR8, MAL

Column: 41420_2021_451_MOESM2_ESM.xlsx-Sheet1-Unnamed_20
Caption: Table S2
Genes (5): CD276, LTA, PTGES, CX3CR1, LILRB1

Column: 41420_2021_451_MOESM2_ESM.xlsx-Sheet1-Unnamed_21
Caption: Table S2
Genes (6): SLC35F2, HLA-F, CD40, CCR8, TNFRSF12A, DOK2

Column: 41420_2021_451_MOESM2_ESM.xlsx-Sheet1-Unnamed_22
Caption: Table S2
Genes (6): HLA-G, IL21R, TNFRSF4, SCARB1, TNFSF12, CD6

Column: 41420_2021_451_MOESM2_ESM.xlsx-Sheet1-Unnamed_23
Caption: Table S2
Genes (6): CD14, AHCYL1, CSF3, TNFSF14, PAG1, HLA-DMB

Column: 41420_2021_451_MOESM2_ESM.xlsx-Sheet1-Unnamed_24
Caption: Table S2
Genes (6): HLA-DPA1, HHLA2, SOCS2, LAX1, BLNK, TNFSF4

Column: 41420_2021_451_MOESM2_ESM.xlsx-Sheet1-Unnamed_25
Caption: Table S2
Genes (5): ETV7, IFIT3, CD244, BMP3, PLEK

Column: 41420_2021_451_MOESM2_ESM.xlsx-Sheet1-Unnamed_26
Caption: Table S2
Genes (5): PIK3CD, CD274, BCL2L1, CX3CL1, RETNLB

Column: 41420_2021_451_MOESM2_ESM.xlsx-Sheet1-Unnamed_27
Caption: Table S2
Genes (5): SLAMF1, IFIT2, BMP5, RRAGB, HAVCR2

Column: 41420_2021_451_MOESM2_ESM.xlsx-Sheet1-Unnamed_28
Caption: Table S2
Genes (5): CXCR2, ACSL4, CD27, ISG15, XCL1

Column: 41420_2021_451_MOESM2_ESM.xlsx-Sheet1-Unnamed_29
Caption: Table S2
Genes (5): CHRNA6, OAS2, BTLA, TNFRSF10D, GPR171

Column: 41420_2021_451_MOESM2_ESM.xlsx-Sheet1-Unnamed_30
Caption: Table S2
Genes (5): REL, BMP2, BATF, XCL2, LGALS9

Column: 41420_2021_451_MOESM2_ESM.xlsx-Sheet1-Unnamed_31
Caption: Table S2
Genes (5): OAS3, CXCL14, LAX1, TMIGD2, TBX21

Column: 41420_2021_451_MOESM2_ESM.xlsx-Sheet1-Unnamed_32
Caption: Table S2
Genes (5): CD44, CD2, ADPRH, CD28, CCL28

Column: 41420_2021_451_MOESM2_ESM.xlsx-Sheet1-Unnamed_33
Caption: Table S2
Genes (5): CXCL3, TNFRSF4, CD53, CD48, PPARG

Column: 41420_2021_451_MOESM2_ESM.xlsx-Sheet1-Unnamed_34
Caption: Table S2
Genes (5): BST2, TNFRSF25, KLHL6, ANKRD10, BMP6

Column: 41420_2021_451_MOESM2_ESM.xlsx-Sheet1-Unnamed_35
Caption: Table S2
Genes (5): SLAMF6, CD274, CCL21, CD40LG, OAS1

Column: 41420_2021_451_MOESM2_ESM.xlsx-Sheet1-Unnamed_36
Caption: Table S2
Genes (5): CD40, CXCL9, ADORA2A, CASP1, NOX1

Column: 41420_2021_451_MOESM2_ESM.xlsx-Sheet1-Unnamed_37
Caption: Table S2
Genes (5): CCL23, LY75, VTCN1, SIT1, PLA2G2A

Column: 41420_2021_451_MOESM2_ESM.xlsx-Sheet1-Unnamed_38
Caption: Table S2
Genes (5): IL6, CD160, IFIT1, NPTN, TNFRSF4

Column: 41420_2021_451_MOESM2_ESM.xlsx-Sheet1-Unnamed_39
Caption: Table S2
Genes (5): CD79A, SSTR3, CD44, TNFRSF18, IFITM3

Column: 41420_2021_451_MOESM2_ESM.xlsx-Sheet1-Unnamed_40
Caption: Table S2
Genes (5): GRSF1, IL1RN, CD247, TNFSF18, IL17RD

Column: 41420_2021_451_MOESM1_ESM.xlsx-Sheet1-Genes
Caption: We extracted 33 pyroptosis-related genes from prior reviews17–20, and they are presented in Table **S1**  Table S1
Genes (33): AIM2, PRKACA, NOD1, SCAF11, ELANE, GSDMB, GSDMA, TNF, NLRC4, PYCARD, IL18, CASP3, CASP8, GPX4, CASP5, PJVK, CASP4, GSDMD, TIRAP, IL1B, NOD2, GSDMC, NLRP2, NLRP7, PLCG1, GSDME, NLRP1, NLRP6, CASP6, CASP9, NLRP3, CASP1, IL6

Column: 41420_2021_451_MOESM3_ESM.xlsx-Sheet1-Genes
Caption: group, while the other 49 genes were downregulated (the data are shown in Table **S3**)  Table S3
Genes (84): KRTDAP, DACT3, GZMB, CXCL13, HOXB9, COL2A1, MMP24, ELN, SPOCK1, PODN, IGF2, CCL20, IDO1, DLK1, LRRC55, FGF19, HLA-DOB, HOXA5, COL26A1, JCHAIN, STMN3, ADRA2A, UPK2, CXCL9, CXCL11, OGN, EDN3, PIGR, TMEM59L, XCL2, KRT4, SLIT3, AOC3, HOXA9, CDH16, MZB1, CCL7, PNMA2, ALPP, CPLX2, ID1, LRP4, ALDH1A2, NKD2, BAMBI, CYP4B1, RBPJL, FGF9, GFRA1, MUC4, GBP4, CD38, BEX1, ADH1B, MAGEC1, AOX1, SFRP5, UBD, GFRA3, LYVE1, OR2I1, TNNT2, CXCL10, TMEM198, THBS4, GNLY, GATA2, MYH11, CST1, EFNA2, HLA-G, DCHS1, CCL5, PLXNA4, FBN2, BARX1, LRRC4B, SOX11, SIX2, TBX1, MUC5B, SLAMF7, SYT8, NGFR
